Source: Rummagene, which extracts columns of genes from supplementary tables. Genes are given as human symbols even where the study used another organism, and not in the table's order.

Genes (48): CDKN1B, RNF43, ITGB8, TSHZ1, TOR1A, HLA-DOA, ADGRG1, EMSY, BLTP3A, RASSF3, MOB2, LARP4B, CASP8, FBRSL1, MAD1L1, RNLS, BCL2, MMP14, COL23A1, TCF7L2, MECOM, HAUS6, CHD3, KDM2A, MYO9B, ATAT1, PAX9, KNL1, ATM, INCENP, BCAS1, PPFIBP2, ARHGAP6, RFX7, DENND4B, SUGCT, TTC28, MBD2, PKNOX2, BCL2L11, DOCK2, MBNL1, MAP2K1, CDCA7, POU2F2, B3GAT1, TCF4, DNMT3B
Column: v1.xml-Table_1-Nearest_gene

Paper: PMC6568012
